Paper: PMC8924000
Gene lists read by software from the paper's tables and supplementary files (Rummagene). Names were converted to human gene symbols, whatever the organism studied; row order is not kept.

Column: 41556_2022_857_MOESM2_ESM.xlsx-Table_1-Gene_names
Caption: Next, we explored the molecular pathway that GSDME uses to regulate MUC**1**  Supplementary Table 1: GSDME-SG/Flag-GSDME-AsPC-1 cells were treated with Try/Chy for 48 h. Cell lysates were immunoprecipitated with anti-Flag or anti-IgG antibody for mass spectrometry. Supplementary Table 2: Clinical information of patients with PDAC
Genes (424): PWP2 SPTBN1 U2SURP CORO2A PRMT5 SSB SLC3A2 BAIAP2L1 GPRC5A DCD TSLIG3A MRPS9 TWF1 PRPF4 IMPDH2 ERLIN1 PABPC4 MARK1 CLTC PPP1CC EEF2 HNRNPAB XRCC5 PPP1R10 SEC61A1 CPT1A CDC5L XPO5 ITCH PLS1 SART1 SMU1 EIF2AK2 GNAI1 NONO NUP98 ESYT2 SYNCRIP CCT4 ANXA1 PFKP POF1B SPTLC1 TGFBR2 ACAP2 MYO1A RRP9 ACTN1 SH3GL3 SLC25A12 SF3B4 NCBP1 EIF3D SIPA1L2 TOR4A DHX9 COPA PCMT1 CAD BCLAF1 TMEM179B MISP IDH2 SLC20A1 EEF1G FAM186A UQCRC2 SSRP1 GSDME ZNF326 PTDSS1 RPN1 TCP1 TUBA4A EIF4B EPB41L1 VTN STOML2 HNRNPH2 EIF3L EPRS1 AKAP8L ADAR DPY19L1 ALG1 HNRNPH1 WWP2 NCOA5 SERPINH1 ATP1A1 MTERF4 DDX23 RBM15 RPS3 EIF2S2 GSPT2 LGALS3BP NCAM2 UBR4 HNRNPL SAMM50 PSMD4 MVP DBN1 ILF2 BMS1 RRBP1 LRPPRC DDX21 TAF4 CELF1 JAK1 EPHA2 ARHGEF2 PABPN1 DDX18 MYOF SLC2A1 SDHA DNAJA1 TFRC COPB2 SLC39A7 PURA TIMM50 PPHLN1 TRIM25 PNN NCLN CAP1 DDOST ABCD3 THOC3 NOP56 CPSF7 UTP15 LGALS4 PPM1B DDB1 DHCR7 FXR1 EXOSC9 SURF4 CORO1C ITGB4 IGF2BP2 MTHFD1 DLAT DDX27 COPB1 TTLL11 LANCL2 USP15 PSMD3 MCM7 LMNB1 KCNIP1 PLRG1 UTP18 KTN1 XRCC6 TMPO TRIM21 LRRFIP2 RPL13 GTPBP4 CAPRIN1 HSPD1 EEF1D FSCN1 WIZ PDIA6 DDX6 UNC93B1 SHOC2 PPIL4 HKDC1 HNRNPK GNL3 SLC25A13 DNAJC21 API5 CORO1B VASP NOC4L IPO9 FLG2 DDX17 DSG2 FLII DDX56 HRNR AP1M1 JUP AHNAK EIF2S1 DDX1 GLG1 DHX38 NOL11 ATP2A2 ARHGAP12 PDLIM7 S100A9 DDX42 UGDH SF3B1 FAM76B CLNS1A DLST SF3B3 IPO8 PPP1CA CAVIN1 PFKFB3 HSPH1 LYAR OASL PRPF6 IMMT RPL4 AIFM1 RNF128 SRRT IFNGR1 YBX1 MCCC2 USP7 SF1 SSR1 LASP1 DNAJA2 NUP155 AHSA1 RPL14 ZC3H11A LRRC59 DHX15 ZFYVE27 PARP4 KHDRBS1 SNRNP200 SRSF7 TUBA1C EIF5 SLC16A1 EIF3F ANXA11 ATXN2L HSPA6 STK38 CCT6A CCT3 GNE DKC1 LARP1 SF3A2 MTDH MRPS27 CCT8 DSC1 UXS1 WDR77 PCBP2 ATAD3A MYH14 KEAP1 NOL6 CDH17 THRAP3 EIF3G TOP1 IGF2BP3 ACTR3 XRN2 LBR RPN2 AZGP1 HSD17B4 LANCL1 XPO1 FMR1 STAU1 MYH7 PHB2 ATP1B1 ALDH18A1 PTBP1 PFKFB2 DDR1 ASPH GFPT1 PRKDC SNW1 SERPINB12 SUPT16H HNRNPDL APPL2 MAT2A ABCC3 LIMA1 PSPC1 RNPS1 ERLIN2 USP39 ACTN4 MYO1C LMO7 ZC3HAV1 TBL2 KIF2A SRSF1 ACSL5 PRPF8 RUVBL1 SLTM SYBU RPL8 NUCLEOLIN EPB41L5 PSMC1 DPYSL2 SLC25A3 RPS3A PAICS SCYL2 RPS6 NAT10 ALB RALY PSMD2 PYGB LARP4B PKP3 WARS1 FIP1L1 PLEC EXOSC10 RPL5 DLD HADHA FAM120A MTA2 CCNT1 GNL2 GPI PSMC5 NOP14 CWC22 DARS1 CAPZA2 NUP107 YARS1 CANX MYO1B ABHD12 KPNB1 RSL1D1 NT5E GTF2I CNP PCBP1 ACTN2 LRP10 HACD3 ACTR1A CAPZA1 EGFR EHBP1L1 EPS8 ROCK1 FKBP8 FLNA TUFM NOP2 P4HB RPL6 PRPF31 CCT7 PARP1 TUBA1B HEATR1 L3MBTL3 EBNA1BP2 DNAJB12 NPM1 LMNA VIL1 MYBBP1A HSP90AB1 GART HNRNPA0 STK38L TAF2 CCAR2 MGA RAD51AP1 G3BP2 KPRP MED28 PRPF19 ILF3 OTUD3 RARS1 HADHB ABCF1 NT5C2 NXF1 UPF1 DYNC1H1 SND1 SLC1A5 SFPQ DDX41 MACROH2A1 MYH9 RRP12 MYH6 DSG1 SMARCA5 RIOK1 PON2 PKP2 ABLIM1
